Paper: PMC5830878
Source: Rummagene, which extracts columns of genes from supplementary tables. Genes are given as human symbols even where the study used another organism, and not in the table's order.

Column: 41598_2018_22115_MOESM1_ESM.xlsx-Suppl_Table1-Unnamed_6
Caption: Exomes of all 15 tumor and non-tumor samples were successfully sequenced. A mean of 10**2**  Supplementary Information
Genes (24): CDKN1B RNF14 ADPRH EBF1 TRIM37 LRP1 SLIT2 ITIH6 FAT1 OLFM2 MAPK11 CUX1 ALAS1 RBMS3 USP8 INTS1 NUP214 ADAM10 POGZ ARHGAP26 STARD9 PTPRC MUC16 MYO1G

Column: 41598_2018_22115_MOESM1_ESM.xlsx-Suppl_Table4-UCSC_REFGENE_NAME
Caption: Exomes of all 15 tumor and non-tumor samples were successfully sequenced. A mean of 10**2**  Supplementary Information
Genes (40): RNF157 GPR160 BLTP2 ST6GAL1 NEURL1 MED27 AKAP13 PCIF1 TACC1 FBRSL1 YOD1 AK2 SKA2 IGFBP4 SYNGAP1 PALD1 TAF4B RASA3 SPRED3 PLXND1 GALT BCAT2 RPS6KA1 SOD1 FBXW11 ITPKB RASSF1 KLF6 TGFB2 COL23A1 PPP2CB NCOR2 RFESD UTRN ZNF217 SNAP47 RSBN1 RGS12 RAB27A SMARCA2

Column: 41598_2018_22115_MOESM1_ESM.xlsx-Suppl_Table4-Unnamed_8
Caption: Exomes of all 15 tumor and non-tumor samples were successfully sequenced. A mean of 10**2**  Supplementary Information
Genes (538): UMODL1 KCNAB2 DRD3 SVIL ATF6 FBXO42 COMTD1 HMGCL CABYR KSR1 MX1 IGF2BP3 FGD3 KLF1 RAP1GAP2 SEMA4F ATP10A HHEX FIP1L1 CFAP53 PIK3CG DENND5A APOLD1 SH3PXD2A FTL KMT2C CD300A BRAP GRIN2C COMMD3 GET1 AFAP1 TSACC PSMC4 ICAM1 ASCC3 GATAD2B CCDC88C RDH14 SKAP1 PEX5 GALT RASGRP2 STPG2 NOCT SYNGAP1 IFFO2 SSRP1 SLC25A20 FYN DCHS1 KIF17 DCAF8 BACH2 MIMS2 DTD2 PPP2R5D TMEM154 CEP55 C16orf54 TTC39C SSH3 ITK KCTD1 B4GALT5 ARAP1 CD47 TMEM97 N4BP2 DUSP7 LDHA PAOX DRAXIN USP10 TNFRSF1B TMEM181 CACFD1 NIBAN1 SNAP29 DNAJC17 TBC1D23 PHC3 TLL2 SORL1 SETMAR ARHGAP39 SUSD1 YOD1 SCML4 LUC7L ELL2 CHMP6 PTPN6 EBPL DGKA DCPS ITGB2 AFF1 ADD3 MPI N4BP1 GMPR SYTL1 ATP8B4 CUL9 SLC17A9 GLI4 SLC37A4 DCTN3 LIMA1 RCSD1 SAE1 FADD ADNP2 PSMD12 ZNF217 AMPD3 SLC12A6 LTB ZNF396 SLC39A14 SPATA6L FLOT1 SFXN5 GALNT11 TRIM38 GPR160 BRF2 PGLS CENPA CITED4 RBM38 CLIC1 ASNS ZNF274 SIPA1 ZNF398 WDR18 IL27RA GLUL SDC4 STBD1 RSBN1 LEKR1 HENMT1 ACADS UBA7 AKAP13 LRRC56 ARHGAP30 PCDHGB5 SDE2 ATIC CRELD1 PPP2CB PLXND1 POGLUT3 YTHDC2 IER3 S100A11 GLS MAP4K1 KDM4A FAM107B SSR2 FILIP1L FBXW8 CDK10 CACTIN TRIM65 PPTC7 DUSP14 TAMM41 MPDU1 STPG1 ZMYM5 ACAP1 JPT1 ZBTB17 MTAP QKI PPP1R18 NXPE3 SNX18 SLC39A4 ECT2 FKBP5 SHMT1 MAP3K14 GFI1 STAT5A PIF1 FAM222B TLR1 SPACA6 LITAF GIMAP1 NT5DC3 CACNA1C GADD45B PANK4 HYAL2 ZSCAN20 STMN1 MFSD8 ZP3 PICK1 PRR5 FOXP1 C1orf56 BHLHE40 AKAP10 SLFN13 PLS1 KCNQ4 VARS2 GYPC APBA2 RFFL EFNA4 EMILIN2 RFC4 MRTFA TNK2 CALCOCO2 DIDO1 PALM2AKAP2 TBC1D10C COL23A1 ATP2C1 UNC13B PLD3 MST1R TNFAIP3 MIGA2 FAM111A ASXL1 EHBP1L1 SATB2 ZKSCAN1 NCKAP1L PBX4 ISL2 SLC3A2 TMEM217 SGK3 MARK2 GIT1 CLN6 CCDC83 COPZ1 SLC9B1 BRF1 PARN PTPRC SUCLG2 TG LIMS1 TGFB2 PDK1 ATXN7L1 SYNGR4 ANKRD11 SACK1D ZFAT SLC9B2 SNAP47 SWSAP1 ATXN7 PLAC8 PER2 LTBP3 SQOR ULBP2 PGAP2 PSMB5 SLC25A37 RGS12 NCOR2 RINL ITGA6 SAG VMP1 SOD1 KLHL36 SERINC4 DDX17 UBXN11 BLTP2 AIM2 EHHADH LDLR SEMA7A PI16 NIN SERPINE2 RPS6KA1 ITPKB SNX21 SMCO4 COMMD6 ADORA3 PRDM5 CD69 PPP1R2 INPP5D ZNF296 CRK SLC61A1 INPP5B PTPRN2 IRF5 SGK1 TGIF1 BLOC1S1 LTB4R2 SYNGR2 MBD6 PPT2 DAPP1 TIGD3 SLC16A1 UTRN UPP1 CAPN2 CD48 POU2F2 ATL3 PPIH LCP2 PGS1 DMC1 CCT6A SMAD3 ARHGAP25 TRDMT1 ATF7 ITPRIP STAG3 ZNF628 SSBP3 FOSL2 RAN GATB PPARD GNAT1 RHPN1 GLTP ARHGAP9 TRIM68 KPNA1 NAPEPLD MED15 MYEF2 RFESD SETD9 ELMO1 PCIF1 TSPOAP1 TMEM131L TMEM250 FBXW11 OSTM1 SPRED3 ADK GTF2I FMNL1 ABCC4 PPP1R16B LDAF1 MAST3 FBRSL1 GATAD2A MFGE8 EZH1 ST6GAL1 C5orf24 LIMS2 NKAPL SMTN DUSP6 TANK PRPF19 MORN1 YTHDF3 ST3GAL2 HACD4 SMARCA2 RASSF1 CCNI2 LIMD1 ECE1 TUFM OR2L13 CCDC112 FAM234B F11R CUTA OSGIN2 OBI1 CCDC169 VPS37B SET ZNF445 SEL1L3 TOX TAF4B MSH5 HOXA4 ETFBKMT IFIH1 DHX30 APOBR MARK4 CUL1 NOL4L SLC4A1AP TEX2 MNDA BBX PRKCH LDLRAD4 HECA ZNF589 H2AJ ELF1 FOXP4 BCL11B LST1 TOP6BL HPF1 NEU1 IL2RB TACC1 ASL DHRS7B RIF1 SGO2 LXN IL6R MYH9 TMEM237 SPATA2 GOT1 VPS52 MLLT3 C19orf47 PUF60 FZD2 TOLLIP TBL2 DLG4 GRAMD2B NEURL1 YLPM1 TMCO6 ATG16L2 NDUFS3 FIGNL2 CORO6 RPL36 TNKS2 DNAJA4 STMN3 TCF19 ILRUN PPDPF PIGX PSKH1 NDUFS2 RESF1 ACP5 ZNF771 ARL14EP SIRT2 ZNF585A TNFRSF10D MED27 EGLN2 ENG WBP2NL MED7 CYGB FXR1 EML2 BCAT2 SLC16A3 TMEM165 STING1 KLF6 PDXK HDAC7 SSH2 PAFAH2 RAPGEF1 LRRC14 PDPK1 THRA NAAA AARS1 DOCK9 ISG20 CORO7-PAM16 GOSR1 CDC42BPG AK2 SRCIN1 RIPK3 NAE1 SPSB1 UNC119 IGFBP4 HLA-F ATP6V1F KIAA0319 ETV6 PTPRA ZNF639 PITRM1 HTATIP2 OAS2 SLC12A7 GNA15 SETD1A EVI5 GALK2 RIC8B IFI30 DEGS1 RPS6KL1 COPS7A YEATS4 SUN2 MAP3K6 RFX8 ZNF677 RHBDD1 RUNX1

Column: 41598_2018_22115_MOESM1_ESM.xlsx-Suppl_Table4-Unnamed_9
Caption: Exomes of all 15 tumor and non-tumor samples were successfully sequenced. A mean of 10**2**  Supplementary Information
Genes (7): SMARCA2 FBXW11 AKAP13 MED27 KLF6 TAF4B RGS12

Column: 41598_2018_Article_22115.nxml--GENE
Caption: two variants of unknown significance were identified. Notably, in samples with overlapping SNVs (Patient **2**)  Potential driver genes. Identified potential driver mutations within the study cohort. Genes found to be mutated within this study present as well in the cancer gene census or previous studies on small intestine neuroendocrine tumors were analyzed for potential pathogenicity (see methods for details). Mutations with a SIFT score ≤0.05 as well as nonsense or frameshift mutations were categorized as likely pathogenic, whereas the rest was classified as variants of unknown significance (VUS). Pat: patient, NA: not availableTOP3AFAT1ARHGAP26EBF1RBMS3PTPRCUSP8TRIM37TTNMUC16SLIT2NUP214CDKN1BCUX1RPS6KA2GOLGA4TEKDAPK1
Genes (18): MUC16 PTPRC EBF1 CDKN1B NUP214 TEK TOP3A SLIT2 TTN TRIM37 RBMS3 USP8 FAT1 RPS6KA2 GOLGA4 DAPK1 ARHGAP26 CUX1
